Paper: PMC8994511 (part 4 of 8)
Source: Rummagene, which extracts columns of genes from supplementary tables. Genes are given as human symbols even where the study used another organism, and not in the table's order.

Column: NIHMS1780714-supplement-7.xlsx-TableS6B_BTM_gene_list-Unnamed_101
Caption: (GSEA) on genes annotated in a modular transcriptional repertoire according to their biological functions (**Tables S6A**)
Genes (13): EXO1 MLH1 MSH2 MSH6 PCNA POLD1 POLD3 RFC2 RFC3 RFC4 RFC5 RPA1 RPA3

Column: NIHMS1780714-supplement-7.xlsx-TableS6B_BTM_gene_list-Unnamed_102
Caption: (GSEA) on genes annotated in a modular transcriptional repertoire according to their biological functions (**Tables S6A**)
Genes (10): BLM CCNE1 CKAP2 NCAPD2 NCAPD3 NUP37 RBBP8 RUVBL1 SAC3D1 VRK1

Column: NIHMS1780714-supplement-7.xlsx-TableS6B_BTM_gene_list-Unnamed_103
Caption: (GSEA) on genes annotated in a modular transcriptional repertoire according to their biological functions (**Tables S6A**)
Genes (31): AURKB BIRC5 BUB1 BUB1B CDC20 CDCA8 CENPA CENPE CENPF CENPH CENPI CENPK CENPM CENPN CENPO CENPU ERCC6L KIF18A KIF2C KNL1 MAD2L1 NDC80 NUF2 PLK1 SGO2 SKA1 SPC24 SPC25 SPDL1 ZWILCH ZWINT

Column: NIHMS1780714-supplement-7.xlsx-TableS6B_BTM_gene_list-Unnamed_104
Caption: (GSEA) on genes annotated in a modular transcriptional repertoire according to their biological functions (**Tables S6A**)
Genes (21): CCNA2 CCNB1 CCNB2 CDC25A CDC25C CDK1 CDT1 CEP152 CEP72 CEP76 CKAP5 E2F8 EXO1 FOXM1 NEK2 PKMYT1 PLK1 PLK4 SGO2 SHCBP1 TUBG1

Column: NIHMS1780714-supplement-7.xlsx-TableS6B_BTM_gene_list-Unnamed_105
Caption: (GSEA) on genes annotated in a modular transcriptional repertoire according to their biological functions (**Tables S6A**)
Genes (12): AHCTF1 CD28 CENPC HACE1 JMY MIS12 NAE1 RANBP2 SMC3 TP53BP2 TTC19 TUBE1

Column: NIHMS1780714-supplement-7.xlsx-TableS6B_BTM_gene_list-Unnamed_106
Caption: (GSEA) on genes annotated in a modular transcriptional repertoire according to their biological functions (**Tables S6A**)
Genes (11): NCBP2 NUP107 NUP133 NUP155 NUP160 NUP205 NUP42 NUP54 SEH1L SLBP UPF3B

Column: NIHMS1780714-supplement-7.xlsx-TableS6B_BTM_gene_list-Unnamed_107
Caption: (GSEA) on genes annotated in a modular transcriptional repertoire according to their biological functions (**Tables S6A**)
Genes (28): ACMSD ACSM2A ACSM5 AGMAT AGXT2 BBOX1 BHMT BHMT2 CCDC198 CLTRN DMGDH DPYS FXYD2 GAL3ST1 GBA3 GLYAT NAT8 NR1H4 PDZK1 RBP5 SLC17A1 SLC17A3 SLC22A2 SLC3A1 SLC6A12 SLC6A13 SLC7A9 SLCO4C1

Column: NIHMS1780714-supplement-7.xlsx-TableS6B_BTM_gene_list-Unnamed_108
Caption: (GSEA) on genes annotated in a modular transcriptional repertoire according to their biological functions (**Tables S6A**)
Genes (14): BRCA1 CCNB1 CCNB2 CCNE1 CCNE2 CDC25A CDK1 CHEK1 DTL GINS2 MELK PERP RRM2 STEAP3

Column: NIHMS1780714-supplement-7.xlsx-TableS6B_BTM_gene_list-Unnamed_109
Caption: (GSEA) on genes annotated in a modular transcriptional repertoire according to their biological functions (**Tables S6A**)
Genes (12): BCAT1 BIRC5 CCNB1 CDCA7 CENPA CKS2 HMGA1 KIF11 MCM6 NME1 TK1 TOP2A

Column: NIHMS1780714-supplement-7.xlsx-TableS6B_BTM_gene_list-Unnamed_110
Caption: (GSEA) on genes annotated in a modular transcriptional repertoire according to their biological functions (**Tables S6A**)
Genes (18): BRCA1 CCNA2 CDC25A CDC6 CDCA5 CIP2A E2F1 E2F2 ERCC6L MELK MTFR2 ORC1 ORC6 PARPBP PCLAF RAD54L UBE2C ZWINT

Column: NIHMS1780714-supplement-7.xlsx-TableS6B_BTM_gene_list-Unnamed_111
Caption: (GSEA) on genes annotated in a modular transcriptional repertoire according to their biological functions (**Tables S6A**)
Genes (15): ATF3 CCL2 CXCL8 EGR1 FOS FOSB FOSL1 FOSL2 IFNG IL6 JUN JUNB MMP1 MMP9 PLAU

Column: NIHMS1780714-supplement-7.xlsx-TableS6B_BTM_gene_list-Unnamed_112
Caption: (GSEA) on genes annotated in a modular transcriptional repertoire according to their biological functions (**Tables S6A**)
Genes (12): DDX60 HERC5 IFIH1 IFIT1 IFITM1 IRF7 PARP9 PLSCR1 RSAD2 STAT1 TAP1 USP18

Column: NIHMS1780714-supplement-7.xlsx-TableS6B_BTM_gene_list-Unnamed_113
Caption: (GSEA) on genes annotated in a modular transcriptional repertoire according to their biological functions (**Tables S6A**)
Genes (12): APOBEC3A EIF2AK2 IFIT1 IRF7 OAS1 OAS3 OASL PLSCR1 RSAD2 RXRA SP100 TAP1

Column: NIHMS1780714-supplement-7.xlsx-TableS6B_BTM_gene_list-Unnamed_114
Caption: (GSEA) on genes annotated in a modular transcriptional repertoire according to their biological functions (**Tables S6A**)
Genes (22): ANXA3 BCL3 C1QB CARD9 CXCL10 DDX60 DHX58 ELANE FCER1A HERC5 IFIH1 IFIT1 IL1B IRF7 OAS1 OAS3 PML PTX3 RARA RIGI RSAD2 SERPING1

Column: NIHMS1780714-supplement-7.xlsx-TableS6B_BTM_gene_list-Unnamed_115
Caption: (GSEA) on genes annotated in a modular transcriptional repertoire according to their biological functions (**Tables S6A**)
Genes (11): BST2 CASP1 CXCL10 IFIT2 PSMB10 PSMB8 RIGI TAP1 TNFSF13B USP18 ZBP1

Column: NIHMS1780714-supplement-7.xlsx-TableS6B_BTM_gene_list-Unnamed_116
Caption: (GSEA) on genes annotated in a modular transcriptional repertoire according to their biological functions (**Tables S6A**)
Genes (17): AIF1 BST2 CTSS CXCL16 EREG FES IFI35 KYNU LY86 PSMB8 RIPK2 TAP1 THBS1 TLR7 TNFSF13B USP18 ZBP1

Column: NIHMS1780714-supplement-7.xlsx-TableS6B_BTM_gene_list-Unnamed_117
Caption: (GSEA) on genes annotated in a modular transcriptional repertoire according to their biological functions (**Tables S6A**)
Genes (13): ADAMTS20 AMER2 IFNA10 IFNA14 IFNA16 IFNA2 IFNA21 IFNA4 IFNA5 IFNA7 IFNA8 LHCGR PRL

Column: NIHMS1780714-supplement-7.xlsx-TableS6B_BTM_gene_list-Unnamed_118
Caption: (GSEA) on genes annotated in a modular transcriptional repertoire according to their biological functions (**Tables S6A**)
Genes (11): AIM2 CCL4 CCL5 CXCL10 IL1B IL6 IRF7 NFKBIA PYCARD RIGI ZBP1

Column: NIHMS1780714-supplement-7.xlsx-TableS6B_BTM_gene_list-Unnamed_119
Caption: (GSEA) on genes annotated in a modular transcriptional repertoire according to their biological functions (**Tables S6A**)
Genes (17): ABHD17A CAPN1 COPE CTSD DNM2 GBF1 GET3 GNAI2 GNB2 GPS1 MAP2K2 NAPA NR1H2 NUCB1 PKN1 PNPLA6 PPP2R1A

Column: NIHMS1780714-supplement-7.xlsx-TableS6B_BTM_gene_list-Unnamed_120
Caption: (GSEA) on genes annotated in a modular transcriptional repertoire according to their biological functions (**Tables S6A**)
Genes (17): CEP120 CLINT1 EXOC1 G3BP2 NUP107 NUP133 PIK3C2A PIKFYVE PPP1R12A RAD21 SEC63 SIRT1 SRP9 TMX1 VPS4B ZFAND6 ZFYVE16

Column: NIHMS1780714-supplement-7.xlsx-TableS6B_BTM_gene_list-Unnamed_121
Caption: (GSEA) on genes annotated in a modular transcriptional repertoire according to their biological functions (**Tables S6A**)
Genes (14): ATF1 BCL2L1 BLTP1 BNIP2 FNDC3A HERC4 MBNL3 RB1 RBM38 RNF6 SLC7A5 SP3 SPAST TSNAX

Column: NIHMS1780714-supplement-7.xlsx-TableS6B_BTM_gene_list-Unnamed_122
Caption: (GSEA) on genes annotated in a modular transcriptional repertoire according to their biological functions (**Tables S6A**)
Genes (17): AP5M1 ARID4B BZW1 CCNC DEK ERBIN FMR1 G3BP2 IMPA1 ITSN2 MBNL1 NEK7 PLEKHF2 PPP1R12A SACM1L SP3 VPS4B

Column: NIHMS1780714-supplement-7.xlsx-TableS6B_BTM_gene_list-Unnamed_123
Caption: (GSEA) on genes annotated in a modular transcriptional repertoire according to their biological functions (**Tables S6A**)
Genes (12): AKT1 ARAP1 ARHGDIA FLNA MAP2K2 NAPA NR1H2 PKN1 SNX17 STXBP2 TGFB1 TSC2

Column: NIHMS1780714-supplement-7.xlsx-TableS6B_BTM_gene_list-Unnamed_124
Caption: (GSEA) on genes annotated in a modular transcriptional repertoire according to their biological functions (**Tables S6A**)
Genes (20): ARID4B BDP1 BLTP1 BTAF1 CCNT2 CLK1 CLK4 CREBZF DUSP10 FMR1 MED23 NEMF PPP1R12A PTBP2 RELCH SREK1 STAG2 VCPKMT ZDHHC17 ZNF700

Column: NIHMS1780714-supplement-7.xlsx-TableS6B_BTM_gene_list-Unnamed_125
Caption: (GSEA) on genes annotated in a modular transcriptional repertoire according to their biological functions (**Tables S6A**)
Genes (15): ACIN1 AP2M1 DNM2 GET3 HMG20B MAZ MLF2 NRBP1 NUCB1 PKN1 PPP1R9B PPP2R1A RALY TLE5 UBE2M

Column: NIHMS1780714-supplement-7.xlsx-TableS6B_BTM_gene_list-Unnamed_126
Caption: (GSEA) on genes annotated in a modular transcriptional repertoire according to their biological functions (**Tables S6A**)
Genes (13): AKT1 AP2M1 CDC37 CPNE1 DNM2 HGS HMG20B MLF2 NUCB1 PKN1 PPP2R1A PSMD3 TGFB1

Column: NIHMS1780714-supplement-7.xlsx-TableS6B_BTM_gene_list-Unnamed_127
Caption: (GSEA) on genes annotated in a modular transcriptional repertoire according to their biological functions (**Tables S6A**)
Genes (24): ADNP AP5M1 ARID4B ATP11B BZW1 DEK FMR1 ITSN2 MICU2 MORC3 NEK7 ORC4 PANK3 PHTF2 PLEKHF2 PTPN11 RAP2C RNF138 RNF6 ROCK1 SACM1L STK26 UBA3 ZBTB11

Column: NIHMS1780714-supplement-7.xlsx-TableS6B_BTM_gene_list-Unnamed_128
Caption: (GSEA) on genes annotated in a modular transcriptional repertoire according to their biological functions (**Tables S6A**)
Genes (12): ARHGDIA DEAF1 G6PD ILK MAP1S NAPA NBEAL2 NR1H2 OGDH PRMT1 TGFB1 TLN1

Column: NIHMS1780714-supplement-7.xlsx-TableS6B_BTM_gene_list-Unnamed_129
Caption: (GSEA) on genes annotated in a modular transcriptional repertoire according to their biological functions (**Tables S6A**)
Genes (23): ANP32E AP5M1 BMI1 BZW1 CCNC CUL5 EED MATR3 MDFIC MORF4L2 PANK3 PCNP RNF138 RNF6 SACM1L SEC63 SMARCA5 SRP9 TMX1 TNFAIP8 TSN ZBED5 ZBTB11

Column: NIHMS1780714-supplement-7.xlsx-TableS6B_BTM_gene_list-Unnamed_130
Caption: (GSEA) on genes annotated in a modular transcriptional repertoire according to their biological functions (**Tables S6A**)
Genes (12): ARID4B ERBIN FMR1 G3BP2 LBR PLEKHF2 PPP1R12A RNF111 SACM1L SP3 STAG2 ZDHHC17

Column: NIHMS1780714-supplement-7.xlsx-TableS6B_BTM_gene_list-Unnamed_131
Caption: (GSEA) on genes annotated in a modular transcriptional repertoire according to their biological functions (**Tables S6A**)
Genes (12): ATP11B CDC50A CHUK DCPH1 LPGAT1 PIK3CG RP2 SOS2 SPAST STXBP3 TGFBR1 ZFAND6

Column: NIHMS1780714-supplement-7.xlsx-TableS6B_BTM_gene_list-Unnamed_132
Caption: (GSEA) on genes annotated in a modular transcriptional repertoire according to their biological functions (**Tables S6A**)
Genes (13): AGL ATF1 ATF2 ATP11C EEA1 IKZF5 MAP3K7 MBNL2 PHTF2 RCN2 RLIG1 TMEM263 ZBTB41

Column: NIHMS1780714-supplement-7.xlsx-TableS6B_BTM_gene_list-Unnamed_133
Caption: (GSEA) on genes annotated in a modular transcriptional repertoire according to their biological functions (**Tables S6A**)
Genes (12): ARID4A CCNC CCNT2 CLK1 NDUFA5 PIK3C2A PSMC6 RNF139 RNF6 SP3 SREK1 USP1

Column: NIHMS1780714-supplement-7.xlsx-TableS6B_BTM_gene_list-Unnamed_134
Caption: (GSEA) on genes annotated in a modular transcriptional repertoire according to their biological functions (**Tables S6A**)
Genes (11): BRD2 DCAF15 EIF4G1 H1-10 HGS MAP2K2 MAP7D1 STK11 TLE5 TSC2 UBE2M

Column: NIHMS1780714-supplement-7.xlsx-TableS6B_BTM_gene_list-Unnamed_135
Caption: (GSEA) on genes annotated in a modular transcriptional repertoire according to their biological functions (**Tables S6A**)
Genes (16): ACBD3 AGL ATF2 PANK3 PHTF2 PIKFYVE PLEKHF2 RNF6 ROCK1 SMARCA5 SREK1 TCERG1 TLK1 TSNAX USP1 ZMYM2

Column: NIHMS1780714-supplement-7.xlsx-TableS6B_BTM_gene_list-Unnamed_136
Caption: (GSEA) on genes annotated in a modular transcriptional repertoire according to their biological functions (**Tables S6A**)
Genes (12): ADSL ATIC CCT3 CCT7 CHCHD3 FKBP3 GMPS IMPDH2 MTHFD1 PAICS PFAS RUVBL2

Column: NIHMS1780714-supplement-7.xlsx-TableS6B_BTM_gene_list-Unnamed_137
Caption: (GSEA) on genes annotated in a modular transcriptional repertoire according to their biological functions (**Tables S6A**)
Genes (17): ABHD17A ACAP1 CLPTM1 CNOT3 CORO1A DGKZ GNAI2 GNB2 HGS LTBP3 NBEAL2 NR1H2 NRBP1 POR PPP2R1A RHOG UBE2M

Column: NIHMS1780714-supplement-7.xlsx-TableS6B_BTM_gene_list-Unnamed_138
Caption: (GSEA) on genes annotated in a modular transcriptional repertoire according to their biological functions (**Tables S6A**)
Genes (14): ATG5 BNIP2 CTR9 DLD FNDC3A HDAC2 HPRT1 NPTN PRNP PTPN11 RB1 RNF6 SYNJ1 TCF12

Column: NIHMS1780714-supplement-7.xlsx-TableS6B_BTM_gene_list-Unnamed_139
Caption: (GSEA) on genes annotated in a modular transcriptional repertoire according to their biological functions (**Tables S6A**)
Genes (11): AKAP11 ARFGEF2 BAG4 BMPR2 CHUK RAPGEF6 RB1 RNF111 RPS6KB1 SIRT1 ZFAND6

Column: NIHMS1780714-supplement-7.xlsx-TableS6B_BTM_gene_list-Unnamed_140
Caption: (GSEA) on genes annotated in a modular transcriptional repertoire according to their biological functions (**Tables S6A**)
Genes (14): AGL CLK1 DCPH1 DEK IMPA1 MICU2 PHTF2 PIK3C2A PIK3C3 PIKFYVE PPP1R12A SLC35A1 SP3 SYNJ1

Column: NIHMS1780714-supplement-7.xlsx-TableS6B_BTM_gene_list-Unnamed_141
Caption: (GSEA) on genes annotated in a modular transcriptional repertoire according to their biological functions (**Tables S6A**)
Genes (21): ADAM9 BCL2 CD300A CD40LG CD6 CD96 CORO1A CXCR3 CYTIP LEF1 LY9 NELL2 NINJ1 PLEK PPP2R1A PRKCQ PSTPIP1 PTPRC SELPLG SPOCK2 ZAP70

Column: NIHMS1780714-supplement-7.xlsx-TableS6B_BTM_gene_list-Unnamed_142
Caption: (GSEA) on genes annotated in a modular transcriptional repertoire according to their biological functions (**Tables S6A**)
Genes (11): ADAM9 CDC50A EEA1 MORC3 NUP160 RB1 SEC23A SEC24B SPAST STXBP3 SYNJ1

Column: NIHMS1780714-supplement-7.xlsx-TableS6B_BTM_gene_list-Unnamed_143
Caption: (GSEA) on genes annotated in a modular transcriptional repertoire according to their biological functions (**Tables S6A**)
Genes (11): ACSL4 ATF2 CHUK HIF1A IREB2 NPTN OSTM1 ROCK1 SIRT1 SYNJ1 TCF12

Column: NIHMS1780714-supplement-7.xlsx-TableS6B_BTM_gene_list-Unnamed_144
Caption: (GSEA) on genes annotated in a modular transcriptional repertoire according to their biological functions (**Tables S6A**)
Genes (15): BCL2 C3AR1 CCR1 CCR2 CCR7 CORO1A GATA3 IL6R LEF1 LRRK2 NCKAP1L S1PR1 SYNE2 TGFBR3 TRIB1

Column: NIHMS1780714-supplement-7.xlsx-TableS6B_BTM_gene_list-Unnamed_145
Caption: (GSEA) on genes annotated in a modular transcriptional repertoire according to their biological functions (**Tables S6A**)
Genes (13): APOBR DOK2 HHEX KCNQ1 LYN PLCB2 PTAFR SH3TC1 SPI1 STAB1 TLR4 TNFSF13 TYROBP

Column: NIHMS1780714-supplement-7.xlsx-TableS6B_BTM_gene_list-Unnamed_146
Caption: (GSEA) on genes annotated in a modular transcriptional repertoire according to their biological functions (**Tables S6A**)
Genes (17): ARFIP1 C1GALT1C1 COPB2 DIPK2A GALNT7 GOLPH3L GOLT1B GOPC PAQR3 PNPLA8 RAB21 RAB33B SGMS1 SLC35A3 SLC35A5 SLC35B3 ZDHHC17

Column: NIHMS1780714-supplement-7.xlsx-TableS6B_BTM_gene_list-Unnamed_147
Caption: (GSEA) on genes annotated in a modular transcriptional repertoire according to their biological functions (**Tables S6A**)
Genes (11): ARHGAP15 ARHGAP4 ARRB2 DGKZ GATA3 HCLS1 LPXN LYN MAP4K1 SIGIRR VAV1

Column: NIHMS1780714-supplement-7.xlsx-TableS6B_BTM_gene_list-Unnamed_148
Caption: (GSEA) on genes annotated in a modular transcriptional repertoire according to their biological functions (**Tables S6A**)
Genes (11): EEF1B2 EEF1G EIF3D EIF3E EIF3F EIF3G EIF3H EIF3K FBL PHB2 UXT

Column: NIHMS1780714-supplement-7.xlsx-TableS6B_BTM_gene_list-Unnamed_149
Caption: (GSEA) on genes annotated in a modular transcriptional repertoire according to their biological functions (**Tables S6A**)
Genes (13): ACADM ALG6 ELP3 GTF2H1 HIKESHI HPS5 PMS1 POT1 PREPL RPE SLC35A5 SLC35B3 TIMMDC1

Column: NIHMS1780714-supplement-7.xlsx-TableS6B_BTM_gene_list-Unnamed_150
Caption: (GSEA) on genes annotated in a modular transcriptional repertoire according to their biological functions (**Tables S6A**)
Genes (16): ARAP1 ARHGAP15 ARHGAP25 ARHGAP30 ARHGAP4 ARHGAP45 ARHGAP9 ARHGDIA ARHGDIB FGD3 GMIP RAC2 RHOG RHOH TAGAP VAV1

Column: NIHMS1780714-supplement-7.xlsx-TableS6B_BTM_gene_list-Unnamed_151
Caption: (GSEA) on genes annotated in a modular transcriptional repertoire according to their biological functions (**Tables S6A**)
Genes (10): ATP8B4 BPI CARD11 CEACAM8 KIF21A LCN2 OLFM4 PLCXD2 RNF144A SYTL2

Column: NIHMS1780714-supplement-7.xlsx-TableS6B_BTM_gene_list-Unnamed_152
Caption: (GSEA) on genes annotated in a modular transcriptional repertoire according to their biological functions (**Tables S6A**)
Genes (18): ATP5MG COX5A COX5B COX6A1 COX6B1 COX6C COX7A2L COX7B COX7C COX8A CYC1 UQCR10 UQCRB UQCRC1 UQCRC2 UQCRFS1 UQCRH UQCRQ

Column: NIHMS1780714-supplement-7.xlsx-TableS6B_BTM_gene_list-Unnamed_153
Caption: (GSEA) on genes annotated in a modular transcriptional repertoire according to their biological functions (**Tables S6A**)
Genes (31): ATP10D BBS10 CCR2 COXFA4L3 CX3CR1 DUSP4 FAM135A GIMAP1 GIMAP4 GIMAP6 GIMAP8 GLCE HIC1 IL1RAP NR4A3 NRIP3 PPARGC1B PPP1R16B RNF170 SLX4IP STX1A TNFRSF12A VKORC1L1 ZFP3 ZKSCAN7 ZMYM1 ZNF234 ZNF559 ZNF573 ZNF623 ZNF780A

Column: NIHMS1780714-supplement-7.xlsx-TableS6B_BTM_gene_list-Unnamed_154
Caption: (GSEA) on genes annotated in a modular transcriptional repertoire according to their biological functions (**Tables S6A**)
Genes (16): AEBP2 C1D C2orf69 CCNC NRAS PHTF2 PIK3C2A RANBP6 RAP2C RNF6 SEC23A SGTB SP3 SRP9 TCF12 TVP23B

Column: NIHMS1780714-supplement-7.xlsx-TableS6B_BTM_gene_list-Unnamed_155
Caption: (GSEA) on genes annotated in a modular transcriptional repertoire according to their biological functions (**Tables S6A**)
Genes (17): ADAP2 ALDH2 BTK CPVL CST3 CYBB CYP1B1 FCER1G HMOX1 IDO1 IFI30 KMO KYNU MAFB SHTN1 SLC31A2 SLC7A7

Column: NIHMS1780714-supplement-7.xlsx-TableS6B_BTM_gene_list-Unnamed_156
Caption: (GSEA) on genes annotated in a modular transcriptional repertoire according to their biological functions (**Tables S6A**)
Genes (47): ADAP2 APCDD1 ASAP2 BCL6 BMP2 C5AR1 CCN2 CCR1 CD3E CDK14 CSF1R ECM1 ENG FGD4 FOXO1 FPR1 FZD8 GAB1 GATA3 GH1 HMOX1 HPSE IL1RN JUP KIF26A KLF4 LRP1 LYN NOD2 PLXNB2 PRKCD PSD3 PTK2 RGL1 S100A12 SHANK3 SOX7 SULF2 SYK TIAM2 TIMP2 TLR2 TLR5 TRAT1 UBASH3A WLS ZNF423

Column: NIHMS1780714-supplement-7.xlsx-TableS6B_BTM_gene_list-Unnamed_157
Caption: (GSEA) on genes annotated in a modular transcriptional repertoire according to their biological functions (**Tables S6A**)
Genes (14): ADNP ARMC1 ATF1 CETN3 CRNKL1 CTCF EMC2 MTO1 NOC3L NUP37 PPP2R5C SMC1A TXNDC9 XPO1

Column: NIHMS1780714-supplement-7.xlsx-TableS6B_BTM_gene_list-Unnamed_158
Caption: (GSEA) on genes annotated in a modular transcriptional repertoire according to their biological functions (**Tables S6A**)
Genes (10): CYP1B1 CYP3A4 CYP3A5 CYP3A7 CYP4F12 CYP4F2 CYP4F3 MGST1 PTGS2 TBXAS1

Column: NIHMS1780714-supplement-7.xlsx-TableS6B_BTM_gene_list-Unnamed_159
Caption: (GSEA) on genes annotated in a modular transcriptional repertoire according to their biological functions (**Tables S6A**)
Genes (13): AVL9 BLTP1 FNDC3A GOLM2 IMPA1 MED23 PANK3 PIK3C2A PIK3C3 PIKFYVE PLEKHF2 SRP9 SYNJ1

Column: NIHMS1780714-supplement-7.xlsx-TableS6B_BTM_gene_list-Unnamed_160
Caption: (GSEA) on genes annotated in a modular transcriptional repertoire according to their biological functions (**Tables S6A**)
Genes (39): ACTN1 AKR1C3 ASIC1 ATP8B4 BST1 BTBD3 CDK6 CLEC11A CLGN CPA3 CPNE2 DOCK5 ELANE FAH GGH IGFBP7 JAG1 KCNK5 LGALS12 MGST1 MLC1 MPO MS4A3 NFE2 NREP OSBPL1A OTULINL PDGFC PKP4 RGL4 RUNX2 SLC40A1 ST3GAL6 SVIL SYNGR1 TAL1 TSPAN2 VSTM1 ZNRF1

Column: NIHMS1780714-supplement-7.xlsx-TableS6B_BTM_gene_list-Unnamed_161
Caption: (GSEA) on genes annotated in a modular transcriptional repertoire according to their biological functions (**Tables S6A**)
Genes (19): ABCB6 ABCG2 ALAS2 AQP1 C3AR1 C5AR1 CD24 ELANE HLA-DRB1 HP KCNH2 LTF NEDD4L PROK2 RHAG SLC40A1 SLC4A1 SNCA TGM2

Column: NIHMS1780714-supplement-7.xlsx-TableS6B_BTM_gene_list-Unnamed_162
Caption: (GSEA) on genes annotated in a modular transcriptional repertoire according to their biological functions (**Tables S6A**)
Genes (12): APRT BCAP31 DDT NDUFB7 NDUFB9 PRELID1 PSMB3 SCAND1 SRM TBCB TMEM160 TUFM

Column: NIHMS1780714-supplement-7.xlsx-TableS6B_BTM_gene_list-Unnamed_163
Caption: (GSEA) on genes annotated in a modular transcriptional repertoire according to their biological functions (**Tables S6A**)
Genes (18): ACSL1 CD4 CYP4F2 CYP4F3 DHCR24 DIPK1B ELOVL4 LPCAT2 MGST1 SCD SGK1 SORT1 TBXAS1 TLR7 TLR8 TMED6 UNC93B1 WFS1

Column: NIHMS1780714-supplement-7.xlsx-TableS6B_BTM_gene_list-Unnamed_164
Caption: (GSEA) on genes annotated in a modular transcriptional repertoire according to their biological functions (**Tables S6A**)
Genes (12): NUP37 POLR2K PSMA2 PSMA3 PSMA4 PSMA5 PSMA6 PSMC2 PSMC6 PSMD14 RAN TAF9

Column: NIHMS1780714-supplement-7.xlsx-TableS6B_BTM_gene_list-Unnamed_165
Caption: (GSEA) on genes annotated in a modular transcriptional repertoire according to their biological functions (**Tables S6A**)
Genes (12): ALAD BLVRB CPOX HMBS KLF1 PPOX RFESD RHCE SPTA1 TRIM10 UROD YPEL4

Column: NIHMS1780714-supplement-7.xlsx-TableS6B_BTM_gene_list-Unnamed_166
Caption: (GSEA) on genes annotated in a modular transcriptional repertoire according to their biological functions (**Tables S6A**)
Genes (19): ACADM ALDH18A1 ALDH6A1 ALG8 DNAAF10 DNAJA3 DTD2 EIF2B3 HIBADH HIBCH HIKESHI MCCC2 NDUFA8 POP5 PUS7 SMARCAL1 TCHP TIMMDC1 TMEM218

Column: NIHMS1780714-supplement-7.xlsx-TableS6B_BTM_gene_list-Unnamed_167
Caption: (GSEA) on genes annotated in a modular transcriptional repertoire according to their biological functions (**Tables S6A**)
Genes (12): CCNJL CEBPB CPPED1 IRAG1 LST1 LYN PDLIM7 PHC2 PISD TECPR2 TSEN34 XPO6

Column: NIHMS1780714-supplement-7.xlsx-TableS6B_BTM_gene_list-Unnamed_168
Caption: (GSEA) on genes annotated in a modular transcriptional repertoire according to their biological functions (**Tables S6A**)
Genes (11): ADD3 BMI1 CCNG1 CMPK1 MDFIC NEK7 PLEKHF2 RAP1B RNF11 SLC25A46 THAP12

Column: NIHMS1780714-supplement-7.xlsx-TableS6B_BTM_gene_list-Unnamed_169
Caption: (GSEA) on genes annotated in a modular transcriptional repertoire according to their biological functions (**Tables S6A**)
Genes (14): ACTN1 CMPK2 FHL2 GFI1B GMPR HEMGN INHBA MS4A3 PRKAR2B RGL4 S100P TAL1 TNS1 XK

Column: NIHMS1780714-supplement-7.xlsx-TableS6B_BTM_gene_list-Unnamed_170
Caption: (GSEA) on genes annotated in a modular transcriptional repertoire according to their biological functions (**Tables S6A**)
Genes (11): ACAP2 CREBBP DYRK1A FBXW7 MAP3K2 MED1 RASA2 REL SNX13 SNX14 STRN3

Column: NIHMS1780714-supplement-7.xlsx-TableS6B_BTM_gene_list-Unnamed_171
Caption: (GSEA) on genes annotated in a modular transcriptional repertoire according to their biological functions (**Tables S6A**)
Genes (17): NUP107 NUP133 NUP155 NUP160 NUP205 NUP35 NUP37 NUP42 NUP43 NUP54 NUP62 NUP85 NUP88 RAN RANBP1 SEH1L XPO1

Column: NIHMS1780714-supplement-7.xlsx-TableS6B_BTM_gene_list-Unnamed_172
Caption: (GSEA) on genes annotated in a modular transcriptional repertoire according to their biological functions (**Tables S6A**)
Genes (17): ATP5F1D ATP5ME ATP5MF ATP5PO COXFA4 NDUFA11 NDUFA2 NDUFA3 NDUFA6 NDUFB2 NDUFB6 NDUFC2 NDUFS4 NDUFS7 NDUFS8 UQCRH UQCRQ

Column: NIHMS1780714-supplement-7.xlsx-TableS6B_BTM_gene_list-Unnamed_173
Caption: (GSEA) on genes annotated in a modular transcriptional repertoire according to their biological functions (**Tables S6A**)
Genes (10): ADCY9 CALM3 CAMK4 GNA15 GNAI1 GNAQ GNAZ GNG11 PLCB1 PRKAR2B

Column: NIHMS1780714-supplement-7.xlsx-TableS6B_BTM_gene_list-Unnamed_174
Caption: (GSEA) on genes annotated in a modular transcriptional repertoire according to their biological functions (**Tables S6A**)
Genes (11): BMI1 BUB3 CCNG1 CD2AP EREG HAUS3 IL1A IL1B OSM PPP1CC USP16

Column: NIHMS1780714-supplement-7.xlsx-TableS6B_BTM_gene_list-Unnamed_175
Caption: (GSEA) on genes annotated in a modular transcriptional repertoire according to their biological functions (**Tables S6A**)
Genes (13): CCR2 CX3CR1 FOSL1 GIMAP6 NR4A3 SLC60A2 SLX4IP TMOD2 VKORC1L1 ZFP3 ZNF485 ZNF573 ZNF623

Column: NIHMS1780714-supplement-7.xlsx-TableS6B_BTM_gene_list-Unnamed_176
Caption: (GSEA) on genes annotated in a modular transcriptional repertoire according to their biological functions (**Tables S6A**)
Genes (16): ACTA2 ACTG2 CALD1 CAV2 CAVIN2 EPS8 IRAG1 MRGPRF MYH11 MYLK PALLD PLN SVIL TAGLN TPM1 TPM2

Column: NIHMS1780714-supplement-7.xlsx-TableS6B_BTM_gene_list-Unnamed_177
Caption: (GSEA) on genes annotated in a modular transcriptional repertoire according to their biological functions (**Tables S6A**)
Genes (14): BET1 CMTR2 CRNKL1 DCAF1 EXOSC3 GIMAP4 GIMAP6 GTF2E1 MTNAP1 PAQR8 POLR1B UTP14C ZKSCAN4 ZNF189

Column: NIHMS1780714-supplement-7.xlsx-TableS6B_BTM_gene_list-Unnamed_178
Caption: (GSEA) on genes annotated in a modular transcriptional repertoire according to their biological functions (**Tables S6A**)
Genes (13): ELP4 GTF2H1 HDDC3 HSD17B4 MEN1 PDE6D RAD50 RAD51C SMARCAL1 TBCK TCHP TTC1 VPS41

Column: NIHMS1780714-supplement-7.xlsx-TableS6B_BTM_gene_list-Unnamed_179
Caption: (GSEA) on genes annotated in a modular transcriptional repertoire according to their biological functions (**Tables S6A**)
Genes (11): CCNH GTF2H1 NUP107 NUP133 NUP160 NUP37 NUP43 NUP85 SEH1L SLBP SMC1A

Column: NIHMS1780714-supplement-7.xlsx-TableS6B_BTM_gene_list-Unnamed_180
Caption: (GSEA) on genes annotated in a modular transcriptional repertoire according to their biological functions (**Tables S6A**)
Genes (18): ACSL5 ATP11C ATP2C2 ATP8A1 AXIN2 CFTR CUL5 HEPH KCNK5 KCNQ1 MDFIC NUP54 SIRT1 SLC12A2 SLC19A2 SLC26A3 SLC35A3 SPNS3

Column: NIHMS1780714-supplement-7.xlsx-TableS6B_BTM_gene_list-Unnamed_181
Caption: (GSEA) on genes annotated in a modular transcriptional repertoire according to their biological functions (**Tables S6A**)
Genes (13): AURKAIP1 ELOB MEA1 MIF NDUFA3 NDUFB10 NDUFB11 POLR2E POLR2I POLR2J POLR2L UQCR10 UQCRQ

Column: NIHMS1780714-supplement-7.xlsx-TableS6B_BTM_gene_list-Unnamed_182
Caption: (GSEA) on genes annotated in a modular transcriptional repertoire according to their biological functions (**Tables S6A**)
Genes (14): ATIC CCT2 CCT3 CCT4 CCT5 CCT6A CCT7 CCT8 FBXW2 HSPD1 HSPE1 NOP56 SSBP1 SUCLG1

Column: NIHMS1780714-supplement-7.xlsx-TableS6B_BTM_gene_list-Unnamed_183
Caption: (GSEA) on genes annotated in a modular transcriptional repertoire according to their biological functions (**Tables S6A**)
Genes (17): ADARB1 BANK1 CCN2 CD19 CD2 CD28 CHI3L2 CLIP4 DHCR24 DIPK1B DTX3 GAB1 LARGE1 MEF2C NAV1 PRKCZ SH2D2A

Column: NIHMS1780714-supplement-7.xlsx-TableS6B_BTM_gene_list-Unnamed_184
Caption: (GSEA) on genes annotated in a modular transcriptional repertoire according to their biological functions (**Tables S6A**)
Genes (10): BIRC3 CCL19 CD27 GPR183 IL15 IRF4 LY9 PLSCR1 SLAMF7 TAP1

Column: NIHMS1780714-supplement-7.xlsx-TableS6B_BTM_gene_list-Unnamed_185
Caption: (GSEA) on genes annotated in a modular transcriptional repertoire according to their biological functions (**Tables S6A**)
Genes (29): A1CF CDH17 CDHR5 CDX1 CDX2 CLRN3 CRABP2 DDC EPS8L3 FABP1 GIPC2 GPA33 GUCY2C HMGCS2 HNF4A HNF4G IL22RA1 LGALS4 LRRC19 MUC3B MYO1A NR1I2 PPP1R14D RNF128 SLC39A5 TINAG TRIM15 USH1C VIL1

Column: NIHMS1780714-supplement-7.xlsx-TableS6B_BTM_gene_list-Unnamed_186
Caption: (GSEA) on genes annotated in a modular transcriptional repertoire according to their biological functions (**Tables S6A**)
Genes (12): CDX1 CRABP2 DDC GIPC2 HMGCS2 HNF4G MYO1A NR1I2 PPP1R14D RNF186 SLC39A5 SLC3A1

Column: NIHMS1780714-supplement-7.xlsx-TableS6B_BTM_gene_list-Unnamed_187
Caption: (GSEA) on genes annotated in a modular transcriptional repertoire according to their biological functions (**Tables S6A**)
Genes (12): ATP5PD ATP5PF COX6A1 COX6C COX7B COX7C NDUFA7 NDUFB10 NDUFB7 NDUFS6 UQCR10 UQCRB
